Paper: PMC9874319
Source: Rummagene, which extracts columns of genes from supplementary tables. Genes are given as human symbols even where the study used another organism, and not in the table's order.

Column: Table_2.xlsx-Table_S2-Marker
Caption: the manufacturer’s recommended dilution of 1:20, and various combinations of the antibodies listed in **Table S2**  Click here for additional data file
Genes (12): C5AR1, CCR7, CD14, CD163, CD19, CD274, CD4, CD5, CD8A, FCER1A, NCAM1, TNFRSF4

Column: Table_6.xlsx-Topmarkers_CD16pos_seurat-Gene
Caption: Each cluster was associated with a distinct gene expression profile ( Figure 4B and **Table S6**)  Click here for additional data file
Genes (349): ACTB, ADGRE2, AHNAK, AHR, AIF1, ALDH2, ANXA4, AP1S2, AP2S1, APLP2, APOBEC3A, ARHGAP26, ARHGDIB, ARL6IP5, ASAH1, ASGR1, ATF3, ATP2B1, B2M, BCL2A1, BHLHE40, BID, BLVRB, BTG2, C1QA, C1QB, C1QC, C3AR1, C5AR1, CAPG, CCL3, CCM2, CCNI, CCNL1, CD14, CD36, CD47, CD55, CD63, CD74, CD79B, CD99, CDC42EP3, CDKN1C, CEBPD, CFD, CHCHD10, CHST2, CIRBP, CKB, CLEC2B, CLEC4E, CMTM6, CNIH4, CORO1B, CPVL, CREB5, CRIP1, CRTAP, CSF1R, CSF3R, CST3, CSTA, CSTB, CTSB, CTSC, CTSD, CTSH, CTSL, CUX1, CX3CR1, CXCL16, CXCL8, CYTIP, DDX5, DRAP1, DUSP2, DUSP5, EEF1B2, EEF1G, EGR1, ETV6, EVL, FAM110A, FBP1, FCER1G, FCGR1A, FCGR3A, FCGRT, FCN1, FMNL2, FOS, FOSB, FPR1, FTL, FYB1, GABARAP, GAPDH, GBP1, GBP2, GBP4, GBP5, GLIPR2, GLUL, GNG2, GPBAR1, GPCPD1, GRN, GSTP1, H2AZ1, HCAR3, HEBP2, HES4, HIF1A, HLA-B, HLA-C, HLA-DMA, HLA-DMB, HLA-DPA1, HLA-DPB1, HLA-DQA1, HLA-DQA2, HLA-DQB1, HLA-DRA, HLA-DRB1, HLA-DRB5, HLA-E, HMOX1, HSPA8, HSPB1, ICAM3, ICAM4, IDS, IER2, IER3, IFI30, IFI6, IFIT2, IFIT3, IFITM1, IFITM2, IFITM3, IGFBP6, IL10RA, IL1B, INSIG1, IRF1, IRF2BP2, ISG15, ITGAM, JAML, JUN, KCTD12, KLF10, KLF2, KLF6, LAP3, LFNG, LGALS2, LILRB1, LITAF, LRP1, LRRC25, LST1, LTB, LY6E, LY86, LYN, LYPD2, LYST, LYZ, MARCKS, MBD2, MCL1, MEGF9, METTL9, MGST3, MNDA, MS4A4A, MS4A6A, MS4A7, MSR1, MT-ATP8, MT-CO1, MT-CO2, MT-CYB, MT-ND1, MT-ND6, MT2A, MTPN, MTSS1, MYL12A, NAIP, NAMPT, NAP1L1, NCF1, NEURL1, NFKBIA, NLRP3, NME2, NPC2, OAS1, OGFRL1, P2RX1, PAPSS2, PARP14, PEA15, PECAM1, PGK1, PID1, PILRA, PKM, PLAC8, PLAUR, PLBD1, PLD3, PLD4, PLEKHO1, PLP2, POLD4, POLR2L, PPDPF, PPM1N, PPP1R15A, PSMB9, PSTPIP1, PTAFR, PTGES3, PTPN6, PTPRC, PTPRE, RABGAP1L, RAC2, RGS2, RHOC, RNF144B, RNF213, RPL10A, RPL13, RPL13A, RPL15, RPL17, RPL18, RPL18A, RPL19, RPL22, RPL23A, RPL27, RPL27A, RPL29, RPL3, RPL32, RPL35, RPL35A, RPL36, RPL37, RPL6, RPL7, RPL9, RPLP0, RPLP1, RPLP2, RPS11, RPS12, RPS13, RPS15, RPS18, RPS2, RPS20, RPS21, RPS23, RPS24, RPS27A, RPS28, RPS3A, RPS4X, RPS4Y1, RPS5, RPS6, RPS8, RPS9, RPSA, RRAS, RRP12, RSRP1, RTN4, S100A11, S100A12, S100A8, S100A9, SARAF, SCIMP, SELPLG, SERF2, SERPINA1, SGK1, SGPP1, SIGLEC10, SIRPA, SIRPB1, SLAMF7, SLC2A3, SLC31A2, SLC38A2, SLC44A2, SMCHD1, SOCS3, SOD1, SPN, SRSF7, SSH2, STAT1, STXBP2, SYNGR2, SYTL1, TALDO1, TCF7L2, TESC, TMEM176B, TNFAIP2, TNFAIP3, TNFSF10, TNFSF13B, TPM4, TPT1, TSC22D3, TSPO, TTC7A, TUBA1B, TYMP, UBA52, UBE2L6, UNC119, USP15, VAMP5, VAMP8, VASP, VCAN, VMO1, VMP1, VSIR, WARS1, WASHC4, WDR11, WSB1, YPEL3, ZFP36L1, ZFP36L2, ZNF385A
